Paper: PMC10910917
Source: Rummagene, which extracts columns of genes from supplementary tables. Genes are given as human symbols even where the study used another organism, and not in the table's order.

Column: Table_2.XLSX-Sheet1-Unnamed_1
Genes (5): ABO, ACKR1, CD36, G6PD, HBB
